Paper: PMC8042890
Source: Rummagene, which extracts columns of genes from supplementary tables. Genes are given as human symbols even where the study used another organism, and not in the table's order.

Column: 12957_2021_2201_MOESM2_ESM.docx-0-geneSymbol
Caption: 175 highly connective genes in the pink module were selected as hub genes (Table **S1**)  Additional file 2: Table S1. Hub genes in the pink module
Genes (175): IKZF1 SP140 SPI1 EVI2B ARHGAP15 SIT1 ITK LY96 PIK3R5 DPEP2 DOK3 PIK3CD LST1 CD27 CCL5 CD180 LY86 IGSF6 ITGAL ARHGAP30 FCGR2B WDFY4 CSF2RB SELL IL16 HLA-DRA CYTIP RASSF2 P2RY10 HVCN1 IRF4 MPEG1 TNFSF8 CD1D TIPE2 FPR3 CD8A SRGN HLA-DQA1 CD28 TAGAP TMEM273 CYTH4 NFAM1 HLA-DMB CSF2RA MYO1F JAML LRRC25 SLC9A9 PTPRC FLI1 BTLA MAP4K1 SASH3 MNDA SCIMP GMFG CD37 CCR1 NCKAP1L APBB1IP CD52 HCLS1 SUSD3 CXCR6 TRAF3IP3 AIF1 WAS IL2RB ARHGAP9 SPN LAIR1 MS4A6A TRAT1 TIGIT MS4A7 RNASE6 LILRB1 ARHGAP25 FYB1 SLA PYHIN1 SLAMF8 IL7R HCK CD6 LAPTM5 FGR LCP1 PRKCB ICAM3 CCR7 HLA-DPA1 SNX20 GZMK DOCK2 IKZF3 CD69 IL10RA CYRIA SAMSN1 NLRP3 BIN2 IL21R CD86 LY9 CXCR4 CD48 GPR183 PLEK CD226 CD84 SH2D1A HAVCR2 PARVG FOXP3 RIPOR2 C3AR1 HLA-DPB1 CD2 CD38 CD247 CIITA SIRPG ICOS CCR5 EVI2A THEMIS CYBB SLAMF6 CST7 GIMAP4 CR1 GPR171 TFEC TESPA1 CORO1A PDCD1 LILRB2 MYO1G CD3G LCP2 MS4A4A GPR65 CCR2 RCSD1 HLA-DOA NCF4 CASS4 RASAL3 C1orf162 AOAH GAPT LILRB4 KLHL6 CD53 SIGLEC10 CD3D FAM78A PTPN7 CCR4 CD96 TASL CD4 EOMES LSP1 SLAMF1 WIPF1 CTLA4 ARHGEF6 CD3E BTK DOK2 NCF1

Column: 12957_2021_2201_MOESM3_ESM.docx-0-Object
Caption: module were probably related to the overall survival (OS) of patients with PAAD (Table **S2**)  Additional file 3: Table S2. Ten genes with both a log-rank P ≤ 0.2 and likelihood P ≤ 0.2 in the univariate analysis
Genes (9): CD1D CCR7 FCGR2B HAVCR2 IL10RA FAM78A ICAM3 TESPA1 RASAL3
